Paper: PMC11272826
Source: Rummagene, which extracts columns of genes from supplementary tables. Genes are given as human symbols even where the study used another organism, and not in the table's order.

Column: 204_2024_Article_3761.nxml-Table_9-Mixed_gender_pooled_human_S9; 204_2024_Article_3761.nxml-Table_10-Pooled_cryopreserved_human_hepatocytes_50-donor_mixed_gender
Genes (10): CYP1A2 CYP2A6 CYP2B6 CYP2C19 CYP2C8 CYP2C9 CYP2D6 CYP2E1 CYP3A4 SLC35A2
